Source: Rummagene, which extracts columns of genes from supplementary tables. Genes are given as human symbols even where the study used another organism, and not in the table's order.

Genes (10): MUC16 HIPK3 TCFL5 CTNNA1 PAPSS1 PDPK1 NOP14 ATP5F1C ETFA GAB1
Column: 41598_2025_Article_11641.nxml-Table_1-Gene

Genes (8): FGF7 EIF3J EIF5 RIMS1 CBL ZNF692 ERBB4 MUC16
Column: 41598_2025_Article_11641.nxml-Table_1-mRNA

Genes (12): RIMS1 RIMBP2 ERBB4 CBL FGF1 NRXN1 ERC1 FGF7 UNC13A UNC13B SYT2 GAB1
Column: 41598_2025_Article_11641.nxml-Table_2-Genes

Paper: PMC12267751
